Paper: PMC4492696
Gene lists read by software from the paper's tables and supplementary files (Rummagene). Names were converted to human gene symbols, whatever the organism studied; row order is not kept.

Column: v1.xml-Table_1-Gene
Genes (17): A2M, AFP, AGFG1, BST1, CANT1, CDH5, CEL, COLEC10, F5, HRG, MFAP4, OIT3, PGLYRP2, SCGB1A1, SERPINA11, SERPINA3, SVEP1

Column: v1.xml-Table_2-Gene
Genes (18): A1BG, ADAMTS13, AFM, APOB, APOH, C4BPA, CFB, FN1, GRN, IGF2R, IL6R, ITIH4, LRG1, SERPINA5, SERPINA6, SERPINC1, SERPIND1, TNC
